Paper: PMC8501574
Gene lists read by software from the paper's tables and supplementary files (Rummagene). Names were converted to human gene symbols, whatever the organism studied; row order is not kept.

Column: 12885_2021_8836_MOESM1_ESM.xlsx-DEGs_6-hour_FX-9_exposure-Unnamed_14; 12885_2021_8836_MOESM1_ESM.xlsx-DEGs_12-hour_FX-9_exposure-Unnamed_14
Caption: Additional file 1
Genes (138): ABCC2, ABHD14A, ADA, ADAM28, ADAMTS7, ADIG, AMIGO2, ASAP1, ASIC1, ATP2B4, BIRC3, BMP2, C5, CALB1, CCNA1, CCNE2, CD44, CDC6, CDCA7, CDKN1A, CDT1, CEMIP, CEP97, CHST11, CLIP4, CMKLR2, CPLANE1, CXCL8, CYP1B1, DBF4, DHRS9, DOCK11, E2F1, E2F2, E2F7, EID3, EPCAM, FAM111B, FCRLA, FGF5, GPD1L, GPR176, GPR52, GPRC5B, H1-2, H2AC15, H2AC4, H2BC13, H2BC14, H2BC26, H4C3, HEY1, HK3, HMOX1, HOXB13, HS3ST3A1, IFI44, IFIT1, IFIT2, IL32, INHBA, INPP4B, ITGA2, ITGAV, ITPR1, JAZF1, JPH1, KCNG3, KCNK15, KDR, KIAA0040, KIF18A, KIF18B, KLHL25, KPTN, KRTAP4-8, KRTAP5-10, LAMC2, LDAF1, LIAS, MAOA, MAP2K6, MCM3, MCM6, MCRIP2, MMP1, MRM1, MSH6, MTARC1, MYB, MYO10, NDUFS7, NFKB2, NFRKB, NPM1, NPY1R, NRARP, NRP1, OR8H1, P2RX5, P3H2, PER3, PHF20L1, PLAU, PLEKHG4B, POGZ, PPM1B, PRG4, PRKCA, PROK2, PRSS35, PTK2, RELB, RFC3, SDHAF2, SEMA3C, SEMA5A, SERPINB2, SERPINE1, SH2D1B, SLC39A10, TBX2, TGFBI, THBS1, TMEM120B, TMEM167A, TNFAIP3, TNFRSF9, TOX2, TRIM9, TRPM6, TTC31, TTLL2, UCN, UNG, WNT7B, ZBTB14, ZNF729
